Paper: PMC10918353
Source: Rummagene, which extracts columns of genes from supplementary tables. Genes are given as human symbols even where the study used another organism, and not in the table's order.

Column: mmc2.xls-Table_S15-Supplementary_Table_15_List_of_genes_in_the_selected_overlapping_based_on_385_SNP_arrays_139_whole_genome_resequencing_and_RNAseq_data
Genes (11): KRT5, POPDC3, KRT74, IL27, ITM2C, ENPP2, KRT71, EDAR, CRADD, LIN28B, KRT72

Column: mmc2.xls-Table_S16-Supplementary_Table_S27_The_FPKM_of_the_selected_genes_in_fine_P90_and_P360_and_coarse_sheep_P360
Genes (5): EDAR, KRT74, IRF2BP2, KRT71, KRT72

Column: mmc2.xls-Table_S25-Supplementary_Table_S25_Transcription_factor_included_exclusively_in_fine_wool_sheep
Genes (39): POU6F2, ISX, HOXD3, SOX15, ESX1, PRRX1, LMX1A, HOXA5, SOX10, VSX1, MSX2, ALX3, RAX2, LHX2, GBX2, BSX, SOX2, MIXL1, LBX2, MSX1, LBX1, HOXB5, MNX1, LHX5, PDX1, UNCX, PRRX2, NOTO, HOXA13, EN1, DLX6, BARX1, LMX1B, DLX5, EMX1, HOXB7, VSX2, SHOX, MEOX1
